Source: Rummagene, which extracts columns of genes from supplementary tables. Genes are given as human symbols even where the study used another organism, and not in the table's order.

Genes (6): CD19, CD22, CD33, CD38, ERBB2, TNFRSF8
Column: cancers-14-00778.nxml--Unnamed_2
Caption: angiogenesis [98]. Tisotumab vedotin, a MMAE-conjugated anti-TF ADC with a protease-cleavable linker ((A) in **Table 5**  Preclinical and clinical trials of ADCs in carcinoma. A. Squamous cell carcinoma. B. Merkel cell carcinomaTargetTFCD44v6LRRC15CD56

Paper: PMC8833781
